Gene lists read by software from the paper's tables and supplementary files (Rummagene). Names were converted to human gene symbols, whatever the organism studied; row order is not kept.

Genes (5): MAPK1, MAPK3, RPS6KA1, SLC5A5, TPO
Column: ECAM2021-4343239.nxml--Gene
Caption: used as a reference gene, and primer sequences of relative genes are listed in **Table 3**  Primer sequences of relative genesβ-ActinTPOTgNISERK1ERK2RSK1

Paper: PMC8460382
